Paper: PMC6907226
Gene lists read by software from the paper's tables and supplementary files (Rummagene). Names were converted to human gene symbols, whatever the organism studied; row order is not kept.

Column: 12864_2019_6320_MOESM8_ESM.docx-0-Genes1
Caption: each sample. Primer sequences for β-actin and target genes are shown in Additional file **8**  Additional file 8: Sequences for real-time PCR primers
Genes (10): APOA1 FABP1 FABP2 GSTA3 GSTM2 GYS2 INSR NDUFS6 SOD3 TXN
